Paper: PMC10324218
Gene lists read by software from the paper's tables and supplementary files (Rummagene). Names were converted to human gene symbols, whatever the organism studied; row order is not kept.

Column: 13048_2023_1209_MOESM4_ESM.docx-1-Genes_name
Caption: Additional file 4. Fig. S1. Optimize the time for GH treatment of GCs; Table S1. The information of the primary antibodies; Table S2. Primers for quantitative real-time PCR
Genes (25): OSMR, COL5A2, BAX, MT-CO1, HTR1E, LPAR3, DDIT4L, CDK4, CSMD3, GAPDH, CNTN3, CDK2, AKT3, CSF2RB, PLA2G1B, PIK3CD, HDAC1, CDKN1B, CD14, AKT1, PLPP1, LRRC43, PIK3R3, AKT2, PDK4

Column: 13048_2023_1209_MOESM1_ESM.xlsx-GH_vs_C_DEGs-up-Gene_name
Caption: blocked with blocking solution (Beyotime, P0260) and then incubated with the primary antibodies (Table **S1**)  Addition file 1. DEGs in GC transcriptome between control and GH treatment groups
Genes (239): HHATL, IL1R1, RYR2, KCNK3, CA12, SERPINB9, TLE3, ENPEP, CADM2, SULF1, PTX3, NFKBIZ, A2M, WDR72, PLAUR, PXDN, CACNG5, STEAP4, IL18RAP, MOCOS, PTGS2, GOLT1A, KLHL29, DSP, KCTD12, LYVE1, VASH1, KLHL40, CD274, CALCRL, PCOLCE2, SERPINE1, TRAF3IP2, CDV3, ADGRD1, DPP10, CA2, FRMD4A, ADAMTS15, ARSK, CCR7, SLC7A8, ST14, RHOBTB3, SCFD2, CD28, SYN1, ETS2, PITX1, CD40, KYNU, EPHA5, DIO2, CXCL6, IL2RA, ETS1, S100A9, VNN1, ASZ1, PLA2G1B, CD34, FAP, PARM1, AFMID, FOXP3, CSF3, CRYM, BEND4, NTNG2, LVRN, IDO1, STARD13, GDAP1L1, COL5A2, ITGAX, SLCO4A1, TNFAIP3, UNC5C, SLC11A1, THBD, CD53, ACKR3, CSF1, CDA, PECAM1, VDR, FKBP5, IL1A, PELI2, SCIN, PCSK2, ERRFI1, HPGD, CCL8, SBNO2, CRISP2, CTLA4, CCL20, TLR2, PLSCR4, CCL2, ADAM19, ALPL, MEFV, NLRP3, EPB41L3, TNC, PLEKHO1, CDK7, RGS16, SAMSN1, OSMR, TRHDE, ACOD1, HTR1E, OLFM2, FAM163A, SOCS3, CYP26B1, CXCL1, CORO2B, SLC43A3, IL6, COL3A1, NRROS, TRPA1, CLEC1B, SERPINA1, NETO1, STAB2, ARSJ, LCP2, SDS, EFHB, EDN1, CLEC4G, PADI2, GADD45A, ASB18, IL12B, NLRC5, IL19, ALDH1A1, PFKFB3, CLHC1, ADAMTS9, NFATC1, KRT8, LRRC43, ACVR1B, TGM2, DEPP1, TEAD4, SLC46A2, NLRP12, DLGAP1, SPSB1, CSMD3, MINAR2, ICAM1, RAB20, ROBO4, EREG, MSX1, MGP, LPL, CYP7B1, CXCL8, KCNMA1, PPP1R3C, AFP, LOXL4, CSF2, IL17F, OLR1, TMEM117, CSF2RB, GCG, IL1B, TNF, KLF5, PLOD2, CDCP1, OLFM1, CNTN3, SLPI, CNTN4, RBM47, PKDREJ, KNG1, SELE, LIF, EPDR1, PDK4, LAMC3, CSRP3, OVGP1, SDC4, PROM1, TEK, ATP1B3, PLSCR1, PTGER2, ADAMTS19, ASPN, FCGR1A, TNFSF8, THBS1, SLC6A16, ANKRD33B, AJAP1, ENOX1, MT-CO1, IL1RN, AEN, ADAM11, CRLF2, SACK1H, CLEC9A, LIPG, TRIB1, CRISPLD2, CYP27B1, PIK3R5, CLEC4D, PTPRE, TRIM50, SOD2, IER3, INSL3, FGL1, XDH, NTN1, PRKCB, LPAR3, IL33, NGFR, VGLL3, TNIP3

Column: 13048_2023_1209_MOESM1_ESM.xlsx-GH_vs_C_DEGs-down-Gene_name
Caption: blocked with blocking solution (Beyotime, P0260) and then incubated with the primary antibodies (Table **S1**)  Addition file 1. DEGs in GC transcriptome between control and GH treatment groups
Genes (168): CAMK4, LEAP2, PRSS35, INHBE, CCNJL, L1CAM, NEFM, KCNA4, ANGPTL1, PDCD4, TBX18, C1QTNF2, CHST8, PAMR1, AGTR1, ABCB9, MDK, ENO2, ANO5, C1orf216, SLC35G1, LRRC4B, CCDC68, RASAL1, ST6GALNAC6, RILPL2, TRIB3, LXN, RUNX1T1, ELOVL4, ZC3H12D, COL14A1, STC2, TMEFF2, HAND2, GPLD1, HHIP, RDH5, CALB2, TMEM119, ANKRD22, MAP1LC3C, HDHD3, SVIL, SLITRK5, DDIT4L, TMEM179, IFIT3, PIGR, NTNG1, ADAM33, SORCS2, HEBP1, TAC1, FBP1, TMEM54, PCDH10, CCL2, ZNF829, TSPAN19, CATSPERB, THSD1, MAB21L2, PLA2G7, EPOR, GRAMD2A, PSPH, FIBIN, CATSPERG, NEFL, TKTL1, SEMA6C, SEMA3A, RAB6B, ZC2HC1B, CLEC14A, TMEM266, SCN10A, FAM227A, FRS3, B3GALNT1, FZD6, GRIN2B, CYP1A1, GSTT4, BCAS4, EEPD1, ABCG2, TCEAL9, HCRTR2, KBTBD12, PRG4, ANO4, TFF2, CCDC92, HTR1F, CDH7, CHODL, TCF21, MECOM, TMEM61, ECT2L, SV2C, NXPH4, SLC6A15, MEGF11, SYT6, ANKH, AMACR, ACACB, TPD52L1, CLCA2, UNC13C, SPACA6, KIAA0408, SYT1, OTOS, NR1H4, ADGRB3, ABCC8, TMEM59L, EGFLAM, RASL12, MISP3, TENM1, NPY1R, PCDH18, SLC39A12, SLC1A6, LHB, GDF15, AS3MT, LYPD1, ABI3BP, NGEF, RASSF7, ECRG4, C6orf52, NDRG4, KLHL41, CEACAM19, PHEX, DDAH1, PPP1R14A, TSPAN12, RAI2, MLLT11, SPTSSB, KCNF1, CCDC73, NELL2, GRK4, HEBP2, KCTD19, TXNIP, SSTR2, PLD2, PLEKHG6, WDR64, SHD, ARHGAP24, DTX1, ID3, SLC26A11, FAM177B, TMPRSS15, HOXC4, CDH9
